Paper: PMC9297803
Source: Rummagene, which extracts columns of genes from supplementary tables. Genes are given as human symbols even where the study used another organism, and not in the table's order.

Column: VMS3-8-1709.nxml--Genes
Caption: Table **5**  Proportion tests using X 2 test between K‐means groups by reproductive trait, for frequencies of desirable alleles per gene in a Mexican Braunvieh populationIAPBB1AP3B1BCAS1BOLA‐DMBCSNK1EDNAH11DSC2DZIP3FSHRFYB1GOLGA4HSD17B12IBSPLHCGROCLNAverage
Genes (14): AP3B1, DZIP3, GOLGA4, BCAS1, DSC2, APBB1, LHCGR, HSD17B12, OCLN, FSHR, CSNK1E, DNAH11, IBSP, FYB1
